Paper: PMC12603525
Gene lists read by software from the paper's tables and supplementary files (Rummagene). Names were converted to human gene symbols, whatever the organism studied; row order is not kept.

Column: wellcomeopenres-10-27183.nxml-Table_1-Antibody; wellcomeopenres-10-27183.nxml-Table_3-Marker_ROI; wellcomeopenres-10-27183.nxml-Table_7-Marker_ROI
Genes (6): DLG4, GPHN, SLC17A7, SLC32A1, SV2A, SYP

Column: wellcomeopenres-10-27183.nxml-Table_6-Marker_ROI
Genes (5): DLG4, GPHN, SLC17A7, SLC32A1, SYP
